Paper: PMC3356921
Source: Rummagene, which extracts columns of genes from supplementary tables. Genes are given as human symbols even where the study used another organism, and not in the table's order.

Column: v1.xml-Table_6-Gene
Genes (7): CNTNAP2, ENOX1, POLN, SLC4A1AP, STK24, TMTC1, ZC3H3
